Paper: PMC7554799
Gene lists read by software from the paper's tables and supplementary files (Rummagene). Names were converted to human gene symbols, whatever the organism studied; row order is not kept.

Column: ijms-21-06588.nxml--Encoding_Gene
Caption: other SDC isoforms, GPCs, and the other HSPGs has been found in several tumors (**Table 3**)  Differential expression of individual HSPGs in cancerSDC1ReducedSDC2SDC3SDC4GPC1GPC2GPC3GPC4GPC5GPC6PerlecanAgrinCollagen type VIII
Genes (13): AGRN COL8A1 GPC1 GPC2 GPC3 GPC4 GPC5 GPC6 HSPG2 SDC1 SDC2 SDC3 SDC4

Column: ijms-21-06588.nxml--HSPG
Genes (10): GPC1 GPC2 GPC3 GPC4 GPC5 GPC6 SDC1 SDC2 SDC3 SDC4
